Source: Rummagene, which extracts columns of genes from supplementary tables. Genes are given as human symbols even where the study used another organism, and not in the table's order.

Genes (7): IL2, TNF, IFNG, IL10, IL17A, IL4, IL6
Column: 11684_2022_921_MOESM5_ESM.xls-Sheet1-Unnamed_1
Caption: Supplementary material, approximately 35.0 KB

Paper: PMC8902486
